Paper: PMC6226013
Source: Rummagene, which extracts columns of genes from supplementary tables. Genes are given as human symbols even where the study used another organism, and not in the table's order.

Column: v1.xml-Table_3-Gene
Genes (12): BTN2A1 BTN2A2 BTN3A2 H2AC11 H2BC11 HLA-C NOTCH4 POM121L2 PRSS16 SLC17A1 SLC17A3 ZNF184

Column: v1.xml-Table_4-Gene
Genes (12): APCS CCL11 CD4 HCRTR1 IL6 MAPK11 NOS2 OSM PTGER1 PYGB RORC SLC6A9
